Paper: PMC7382070
Gene lists read by software from the paper's tables and supplementary files (Rummagene). Names were converted to human gene symbols, whatever the organism studied; row order is not kept.

Column: 12920_2020_755_MOESM5_ESM.xlsx-S4_EHROSA_EntireSample-Unnamed_3
Caption: The initial queries of PubMed identified **4**  Additional file 5. Table S4. Association Tests for Effects of Candidate SNPs, obtained via Literature Reviews, on Electronic Health Record-derived Obstructive Sleep Apnea (OSA)
Genes (27): IL10, PPARG, ZFP36, TRABD2B, LEPR, VEGFA, CAV1, MMP9, PPARGC1B, NRG1, APOE, SLC2A4, CRP, EDN1, CYBA, PLEK, ADRB2, HTR2A, IL6, LPAR1, GABBR1, NBAS, EGF, FTO, PTGER3, SLC6A4, GDNF

Column: 12920_2020_755_MOESM7_ESM.xlsx-S6_SleepReports_GeisingerEA-Unnamed_3
Caption: age, sex or BMI using statistical interaction tests. These analyses suggested that associations between 1**5**  Additional file 7. Table S6. Results from Tests for Associations between Obstructive Sleep Apnea Candidate SNPs and Variables Obtained from Sleep Reports at Geisinger
Genes (14): ADRB2, IL10, PPARGC1B, FTO, APOE, GABBR1, CYBA, CAV1, IL6, VEGFA, PTGER3, LEPR, GDNF, TRABD2B
